Paper: PMC11357998
Source: Rummagene, which extracts columns of genes from supplementary tables. Genes are given as human symbols even where the study used another organism, and not in the table's order.

Column: 44161_2022_131_MOESM3_ESM.xlsx-Table_S11_Proteomics_expl_var-Protein; 44161_2022_131_MOESM3_ESM.xlsx-Table_S12_Proteomics_results-Unnamed_0; 44161_2022_131_MOESM12_ESM.xlsx-barplot-Protein
Genes (73): ALCAM, ANPEP, AXL, AZU1, CASP3, CCL15, CCL16, CCL2, CCL22, CCL24, CD163, CD93, CDH5, CHI3L1, CHIT1, CNTN1, COL1A1, CPA1, CPB1, CSTB, CTSD, CTSZ, CXCL16, DLK1, EGFR, EPHB4, FABP4, FAS, GDF15, GRN, HSPG2, ICAM2, IGFBP1, IGFBP7, IL17RA, IL1R1, IL1R2, IL6R, ITGB2, KLK6, LTBR, MB, MEPE, MMP2, MMP3, MMP9, MPO, PCSK9, PECAM1, PGLYRP1, PI3, PLAUR, PON3, PRTN3, RARRES2, RETN, SCGB3A2, SELE, SELP, SFTPD, SPON1, SPP1, TFF3, TFPI, TIMP4, TNFRSF10C, TNFRSF11B, TNFRSF14, TNFRSF1A, TNFRSF1B, TNFSF13B, TREML2, TRRAP
